Gene lists read by software from the paper's tables and supplementary files (Rummagene). Names were converted to human gene symbols, whatever the organism studied; row order is not kept.

Genes (142): ABO ACADS ADAM15 ADAMTS5 ADRA1D ALS2CL AMBN ANKRD34B AP2A1 ATG14 BCL2 BDKRB1 CAMK2A CAPN15 CASP8 CATSPER3 CCNF CCP110 CDSN CFLAR CHKA CHRNA5 CHTF18 CHTF8 CLINT1 CNOT6 COPS7A COQ5 CPLX2 CPNE6 CRYGD CTC1 CTPS1 DGKD DRP2 DYNC1LI2 DYNLL1 ERCC1 FAAP24 FAM222A FANCL FANCM FCHO2 FLACC1 FLT4 FLVCR1 FMNL3 FUOM GCLC GDF3 GJD4 GLP1R GRSF1 GSS H1-1 H1-3 HEMK1 IREB2 IRX1 KCNK15 KCTD20 KLF12 KRTAP1-3 LARP1 LCE5A LCN8 LRRC57 MARCO MED16 MROH5 MST1R MTF1 MYORG NCOA4 NPRL2 OARD1 OR1B1 PCDHB16 PCDHB7 PELI2 PI16 PNPLA4 POSTN PPCDC PPCS PPP1R1C PRF1 PRICKLE4 PRRX1 PRUNE1 PSD3 PSME2 R3HDML RABEPK RABL2B RBM22 RECQL4 REEP2 RMDN3 RNASEH2B RNF112 RNF44 RNLS RSPO1 RTL1 SCAMP1 SEPHS1 SHISA4 SLC25A27 SMIM3 SMTNL2 SPAG4 SPRING1 SQOR SRSF11 STEAP3 STK10 SYNCRIP SYNJ2 SZT2 TCERG1 TEN1 TM2D3 TMEM210 TMEM63A TNFRSF10B TNFRSF10D TOGARAM1 TSC1 TSC2 UBE2C UBE2S USP37 VCX3A VEGFA VPS11 VPS45 WDR4 WDR83 ZC3H14 ZFP62 ZNF511
Column: 41467_2025_67107_MOESM3_ESM.xlsx-helaD6-id

Genes (113): ACADVL ACTN1 ARHGAP5 ARL4C ARL5A ATP6V0A1 BAK1 BORCS8-MEF2B BPIFB2 BRAP C11orf98 CALHM3 CAMKK2 CBFB CCND2 CEACAM16 CEND1 CHTF18 CHTF8 CHUK CLEC3B CNOT11 CORO7-PAM16 CPLX3 CPNE9 CS CTSB DEPTOR DIO3 DOCK5 DUSP4 EAPP ECEL1 EDNRA EFR3A EIF3K EME1 ESRP1 ETV7 FAHD2B FAM220A FCGRT FEV FZR1 GGNBP2 GNA12 HCAR1 HOOK2 HSPA2 IFNA21 IFT20 INS-IGF2 IQSEC3 ITGA2B KCNA6 KLF7 KRTAP19-4 KRTAP5-10 LRRC41 MACROD1 MFHAS1 MIPOL1 MMP9 MNT NCOA4 NEURL1 NF1 NFRKB NIN OTOP3 OTX1 PFN1 PIF1 PKMYT1 PLXNB2 PPP2CA PSENEN PTHLH PTPRJ RAB40AL RABEP1 RAD9A RFX1 RFX3 SAG SAMD13 SERPINB8 SETD2 SIVA1 SNRK SPEN SPRED2 SPRY2 STK17A STX7 TCTN2 TFPT TGFBR1 THAP4 TIPRL TMEM191B TMEM222 TMEM233 TMEM38A TMEM41B TNS3 TSKS UBR2 YWHAE ZBED4 ZCCHC13 ZHX3 ZNF836
Column: 41467_2025_67107_MOESM3_ESM.xlsx-rpeD14-id

Genes (213): ABHD16B ACVR1 ADNP AGK AKAP12 ALAD ALAS1 ANKRD11 ANKRD18B ANKRD9 ANKS6 ANLN AP2A1 AP2M1 APEX2 AQP12B ARL5C ASB7 ATMIN ATP2C1 BHMT BORCS8-MEF2B BRINP1 C2CD5 CAPN14 CCDC27 CCDC71L CCNF CD74 CDPF1 CFAP97 CLSPN CNNM2 CNTN2 COL26A1 CRAT CRMP1 CTDSP1 CTNNA2 CTPS1 CTRB2 CUL5 CXCL14 CXXC5 DBX1 DEPDC5 DGKD DMRT3 DST DYNC1LI2 ECSCR EIF4E1B ELAVL1 ENG EPG5 ERF EVI5L FAF2 FAM117B FANCD2 FCHO2 FIBCD1 FLCN FLVCR1 FOXM1 FRMD3 FSTL4 GALC GALK2 GCLC GIN1 GLP1R GLYATL3 GMEB2 GPR107 GPR176 GRIN3A HASPIN HBS1L HERC2 HMBOX1 HMBS HPSE2 IGF2R IGSF22 IL17A INSM2 INSYN2B IREB2 ITPRIP JMJD6 KCND3 KCTD20 KCTD5 KHDC4 KIF2C KLC4 KLF5 KLHL31 KMT5B KPTN KRTAP3-1 KRTAP5-2 LCMT1 LCN6 LIPA LMX1B MB MCRIP2 MIDEAS MIEF2 MPC1 MPC2 MYBPH MYH6 MYH7 NANS NCOA4 NF1 NSD2 NUDT22 OARD1 OR1I1 OTOS PCDHA5 PCDHGB2 PCDHGB5 PDCD10 PDHB PDIK1L PELO PHF14 PHF6 PKHD1L1 PLEKHM3 PLPP7 PLXNB1 PNOC POPDC2 PP2D1 PPIG PPP4R3A PRDM8 PRM2 PRR14 PTCHD4 PTPN2 PTTG1 R3HDML RAB1A RALGAPB RANBP9 RECQL4 RFC4 RFX1 RHAG RNASEH2A RNF144B RNF167 SAMTOR SAP30L SBNO2 SCGN SECISBP2L SEPHS1 SET SGCZ SIX4 SLC25A6 SLC36A2 SLC41A3 SMAD5 SMIM3 SPATA7 SPRED2 SQOR STEAP3 STK10 STK32A SYNCRIP SYNPO TAFA4 TCAIM TCEAL1 TFPI2 TIMM23B TLX2 TMEM63A TMEM63B TMEM64 TMEM94 TNFRSF10B TRAK1 TSC1 TSC2 TTLL9 TVP23C UBE2C UBE2D3 UBXN7 UFM1 VASN VAV2 VCX3A VEGFA VIP VSIG1 XRCC1 ZBTB14 ZBTB43 ZNF511 ZNF605 ZNF776
Column: 41467_2025_67107_MOESM3_ESM.xlsx-helaD13-id

Genes (68): ACTC1 ACYP1 ARHGAP5 ATP6V0A1 BRAP C17orf67 CCAR1 CHTF18 CHTF8 CNOT11 COQ8A CORO7-PAM16 CSN3 CTSB DCTD DEPTOR DRG2 DSCC1 EAPP EFR3A ESRP1 F2 FBXO17 FERMT2 FNBP1L FZR1 GAS2L2 GGNBP2 GNA12 GOLGA8J GPR157 HUS1 IFT20 INS-IGF2 KIAA0753 KLHL20 KRTAP4-8 MASP2 MROH7 NCOA4 NKD1 NLRC5 PAK4 PARG PBX4 PCBP1 PFN1 PIWIL4 PKMYT1 POU2F1 RAD1 RAD17 RAD9A RAET1L RBMS3 RECQL4 RELA RMI1 RNASE4 SIVA1 SLC25A28 SUPT7L TEX13B THAP4 UBE2L6 UBE2V1 WIF1 ZNF628
Column: 41467_2025_67107_MOESM3_ESM.xlsx-rpeD7-id

Paper: PMC12796321
